Paper: PMC4698633
Source: Rummagene, which extracts columns of genes from supplementary tables. Genes are given as human symbols even where the study used another organism, and not in the table's order.

Column: srep18672.nxml--Gene; srep18672.nxml--gene
Caption: greater BMI/BAI, while TNNI3K rs1514176 and GIPR rs11671664 were nominally associated with increased BMI/BAI (**Table 4**)  Effect of SNPs/GRS on obesity measuresP-valueTNNI3KPCSK1PCSKCDKAL1TFAP2BNTRK2BDNFMAP2K5FTONPC1APOEGIPRGRS
Genes (12): APOE, BCL2A1, BDNF, CDKAL1, FTO, GIPR, MAP2K5, NPC1, NTRK2, PCSK1, TFAP2B, TNNI3K
